Paper: PMC8241073 (part 3 of 3)
Source: Rummagene, which extracts columns of genes from supplementary tables. Genes are given as human symbols even where the study used another organism, and not in the table's order.

Column: ppat.1009665.s008.xlsx-每个群高表达基因-GABA11
Caption: as well as the top five expressed genes in each group (Fig 2B and **S2 Table**)  Potential subtype-specific marker genes for each of the 35 clusters.(XLSX)  Click here for additional data file
Genes (341): TRPM5, OPCML, HIPK1, MAPT, FRY, CNTNAP4, HNRNPLL, MAP4, ADCY8, TNC, TRHDE, ABCA1, ZHX2, CACNA1E, GUCY1A2, KCNG1, UQCRH, TRPC4, SSBP2, KCNB2, PDE2A, SCG2, MAP1B, CDC27, GRM4, XKR4, MACROH2A2, ZNFX1, STX1A, RAB3A, PTPRE, NRIP2, ARHGEF2, MGAT4A, BAIAP2, PBX3, CAMKV, ZNF618, PHACTR3, SLC5A7, GRM5, CLSTN3, DGKI, NPDC1, PHKB, NECTIN1, LDB1, NOS1AP, PI4KA, QPCT, HS3ST1, KCNT1, MMEL1, TRIM9, DSCAM, SIPA1L2, SVIL, DNER, YJEFN3, ERC2, AFDN, FAM131B, GNA11, EVI5L, ZEB1, RYR3, PDE5A, GABRG1, RYR1, ADCYAP1R1, EIF4G1, MAST2, ADCY3, DHRSX, PCDH1, TMEM132C, KCNH8, LRRN2, FAM184B, ARHGAP20, PTPRN2, NAV1, KIRREL1, SULF1, UNC13A, NDST2, ABLIM3, LINGO3, CHSY1, FRMD7, GPRIN1, MYO6, MMP17, CHD5, RAP1GAP2, AZIN1, CDK5RAP2, B4GALNT4, DGKD, STK32C, RAB37, DAPK1, IGSF9B, VASH2, NEURL1, ADCY5, NSG2, DOCK7, EIF4G2, FGD3, PLEKHA5, R3HDM2, PSD, MIA3, GALNT18, RGL2, KAZN, DAG1, USP6NL, OXSR1, MATN3, SCN2A, LRRC4, PPP1R14B, RAB40B, CNKSR3, KSR1, ZNF609, HERC6, PCBP4, SLC39A12, CCSER2, SNAP91, SBNO2, GAD2, UBE2E2, PCDH7, SRPK1, CELF5, ADAP1, TRIM25, SACS, ABR, GRIK2, NWD2, ECE2, SNRK, BRINP3, SAMD9L, KLHDC8B, FKBP5, CEP170, BCL11B, YPEL1, HCN4, KCNQ5, GRIP1, DGKH, PRKG1, PCLO, RBFOX3, ARRB1, COMMD10, VCL, IP6K2, SAMD4A, TUBA1A, NECAB1, KCNAB1, INPP5A, IGF1R, LRBA, SEMA5A, PCDHAC2, MEF2C, GLIS1, PKIG, NXPH1, CAMK2B, PCBP3, RALGDS, ERBB4, PARP14, ADGRA3, DOCK3, MYO15A, MAN1A2, PIK3R1, CPNE8, DPYSL2, GLRA2, MYH10, KCNC2, GLRB, ANKRD26, ST7, MAP2, RAB39B, GAD1, IL20RB, ST8SIA1, PRKD1, DTNBP1, SMARCA4, PPP2CA, SIPA1L3, STXBP5, DDX5, PTPRM, PARP6, AKT3, DLG2, CPNE5, SLC37A1, FRMD3, PLD1, CBX7, OPRL1, ARFGEF1, KCNB1, SIPA1L1, GALNT14, NCAN, CERS1, SLC24A3, XPO1, TUT4, LRRK2, FBXW7, ZMAT4, DOCK11, ARHGAP44, LHFPL4, GUCY1B1, RNF19A, SH3BP5, UNC79, HIVEP2, SYT7, CACNA2D3, KCNJ3, CARMIL1, TOPAZ1, DGKB, VSTM2L, DOCK10, LRRTM4, MADD, HNRNPK, TRPC5, MARCKS, PARP3, IQSEC3, FAM184A, ATRX, SH3RF3, IL1RAPL2, ZNF385C, HIPK2, SKI, ACSL6, KCND3, RAPGEF2, FAM169A, SEZ6, RIMBP2, RIMS2, SUGCT, TMSB10, GLG1, PLPPR4, PDE4DIP, ABCC1, CDK17, CHRM2, PRICKLE2, WNK2, HOMER1, RNF31, ZMYND8, HSPA4, GRIA4, CPNE2, UBR4, BCR, SEMA6C, NTRK2, MARK3, PCSK2, IQSEC1, PDE1C, CIT, SHANK2, CACNA2D1, GRM2, PAM, SLC27A6, TRPM7, PLCL2, CRHR1, PPP2R5A, MICAL3, DYNC1I1, RRP1, FBXL16, PLPPR5, MC5R, PRKAR2A, FCHSD2, GABRA2, ATP11B, AGRN, SYT10, ZEB2, MXD4, USP32, GRIA1, CLCN2, FRMPD4, DCLK2, ZMIZ2, GRIK3, RALGPS2, PITPNM2, SYN3, TBC1D14, GDPD5, BEGAIN, PRKCA, NTM, SFMBT2, GNAO1, SLC18A2, FAM20C, STAT1, DUSP10, MVB12B, CAMK2G, SCAPER, XYLT1, MAGI1

Column: ppat.1009665.s008.xlsx-每个群高表达基因-GABA12
Caption: as well as the top five expressed genes in each group (Fig 2B and **S2 Table**)  Potential subtype-specific marker genes for each of the 35 clusters.(XLSX)  Click here for additional data file
Genes (304): TOB1, CNTNAP4, AZIN1, ERC1, PKP4, LNX1, PPP1R16B, PRSS12, ANGPTL2, ZMAT4, EMID1, PALM, LHFPL4, GAD2, PPP1R1B, SLC6A1, GALK1, CCDC50, AFAP1L2, BAZ2B, WDR11, HIP1R, TLE4, KLHL5, RBMS3, DHRSX, MGAT5B, DROSHA, FRYL, MAPK10, KAT6B, CAMK2G, CACNB2, RAB37, AMIGO1, TRPM3, IGDCC3, ATP8A1, LIMCH1, SDK2, DUSP8, PLEKHG1, LRP4, CHRM2, DSCAM, BSN, GRM5, FRMD3, ARHGEF9, PDE3A, CACNB1, FURIN, ABCC1, CSMD1, NHS, KIF5A, MTHFR, RAPGEF2, NECAB1, SYT1, PPP2CB, SPAG9, NTSR1, TLN2, LSAMP, ADD3, STXBP4, PCBP3, SRGAP1, ATP11A, NELL1, PLEKHA5, EPHA3, GABRP, KSR2, FRY, GAD1, GABRA3, CADPS, PCDH1, PCLO, FRMD5, CSMD3, AP3B2, KAZN, STX1B, NPDC1, SLC4A10, PITPNM2, SRPK1, PHIP, EFNA3, CDH4, GRIA1, RYR3, ALK, SPTBN1, AFG3L2, FAIM2, XYLT1, DTNBP1, PAX7, NCKAP5, SPON1, SLIRP, SDK1, SRPK2, CBLB, HOMER1, INSR, NFASC, ACTN1, ARHGEF10L, UTRN, GABRG2, FAM78A, GAS7, NOS1AP, ADCY1, TAOK3, GRIA2, COX4I1, ARVCF, SYNE1, RIMBP2, DRP2, KLHDC8B, KIF21B, HS3ST1, DIP2A, BACH2, MAML3, GLRA2, EPHB2, EML6, ZNF469, IL1RAPL2, ZFYVE9, IPO11, EML5, ZMIZ1, NTM, LMO4, GABRA1, CRTC1, CPNE5, GAS2L3, DLG2, NTRK2, PRRT3, PER2, OPCML, ACAP2, MSI2, DOCK3, SNRK, SEMA4F, LRRTM4, SYK, PLPPR5, FGF11, PLEKHA7, EVI5L, KIAA0513, UBE2E2, PDXK, NHSL2, ATP2B1, KCNAB1, GRIN1, CDH5, ABCC9, KCNA2, PLCH1, PLPPR4, DENND1B, SIPA1L1, CA4, GPHN, EPB41L2, PPARGC1A, MATR3, DDHD1, RASA3, OGDH, RAB11FIP3, IGSF8, STX1A, NPTN, CRYBG1, GALNT18, RAPGEF1, FBXW4, NECTIN1, RAB6B, ACVR2A, CADM2, ADCY6, LRRN2, RAB40B, SGIP1, CACNA2D3, RALYL, DACH1, MAGI2, SYT10, DGKH, SLC25A22, FMNL2, PAK5, CACNA1A, INSYN2A, SH3BP5, TMEM94, IQSEC3, FCGBP, IL1RAPL1, LRRTM1, BCL11B, NEURL1, MEIS1, PLCL2, SYN3, PPFIBP2, NCOR2, LINGO3, MADD, TRIM9, COL14A1, SLITRK3, PRICKLE1, NCAM1, DUSP10, SEMA6A, DIPK2A, ZNF385C, HLF, EPHB4, B3GLCT, GALNT17, DNM1, GRM4, PRKG1, CDK17, LRRN3, ADAP1, CACNA2D4, WNT5A, GRIN3B, PPP3CC, SETD1A, TLE5, EPHA7, UNC13C, BCAR3, CHD9, PTEN, HCN4, GNE, STXBP5, UQCRH, FHOD3, DNER, CNTNAP2, FSTL5, ATP6V0C, FCHSD2, CARMIL1, WHRN, PDE4DIP, NEGR1, MPPED1, KIAA1549L, DDX21, GABRA2, CABLES2, CDK18, RNF157, ADGRA3, SPOCK2, KLHL13, GABRR2, GRIN2A, ANKS1A, RRAGD, STT3B, NSF, GRIP1, ZFPM2, GJD2, ERC2, ARHGEF17, BCL11A, CIT, SIPA1L3, KCNMA1, HTR4, MARK3, BCL9, PTK2, SRGAP3, FAM13B, TFAP2B, ARHGAP5

Column: ppat.1009665.s008.xlsx-每个群高表达基因-GABA13
Caption: as well as the top five expressed genes in each group (Fig 2B and **S2 Table**)  Potential subtype-specific marker genes for each of the 35 clusters.(XLSX)  Click here for additional data file
Genes (124): SLC18A2, FLOT2, TRPM3, TRIM36, TMEM65, DOK6, RCAN3, KCND3, TMEM132C, KCNB1, GABRA3, RASGRF1, CPNE2, SLC25A22, FSTL4, DCC, BAIAP3, PBX1, CSMD3, KLHDC8B, CTBP2, RAPGEF4, TSC22D3, DCLK1, RAPGEF2, SIK2, PRDX1, PLCE1, SLC16A3, ZMAT4, KCNJ3, DNER, KCNC2, GAD2, ST6GALNAC5, SDK2, DPP10, TJP1, KCNMA1, CACNA1E, KCNC4, SNRK, NEURL1, SLC24A3, BAZ2B, ARFGEF1, SLC5A7, PCDH11X, PRUNE2, DPY19L3, PRKG1, MARK3, CPNE8, MAGI2, TOB1, HCN4, FAM184A, PRKCA, DBN1, INPP4B, APBB2, GRM5, SOX5, HIPK1, DGKZ, CHD9, NPY2R, TEAD1, BAALC, NRP2, API5, SLC24A1, ZBTB20, PITPNM2, LIN7A, SCG2, LRP6, PTPRN2, TOX, CACNA1A, GABRA5, MPRIP, TRPC7, RIMBP2, MMP17, VWA5B1, PDE5A, PDZD2, NSG2, LGI1, PPP3CC, DGKI, PRKD1, IGSF9B, SDK1, SPOCK2, BTG1, DGKB, TM9SF2, NTRK3, AKAP9, NECTIN1, MSI2, GABRG3, CACHD1, ANKRD26, RAPGEF6, CACNG3, CHGA, DACH1, SYT10, PARP6, MAGI3, PPP2R5C, PPFIBP2, LNX1, PKN1, ST18, INPP4A, PLXNA1, RAP1GAP2, GABRA2, CACNA2D1, AOPEP

Column: ppat.1009665.s008.xlsx-每个群高表达基因-Oligo1
Caption: as well as the top five expressed genes in each group (Fig 2B and **S2 Table**)  Potential subtype-specific marker genes for each of the 35 clusters.(XLSX)  Click here for additional data file
Genes (289): ZNF318, ADD1, XPO1, ACVR2B, PRKCZ, EEF2K, SZT2, CHD7, ANO8, CBL, SFPQ, PPP6R3, ERBB3, HNRNPL, DAAM1, CA14, CDK5RAP2, LMO7, DMXL1, GAS7, CLCN2, PTPRS, SLC22A23, ADCY6, SPECC1, SLC2A3, EHMT1, RALGDS, AP3D1, TNRC6C, ZCCHC24, TPD52L2, SAMD4A, ATP2B1, ZEB2, HIP1, PHF21A, DLG1, TLN1, TPPP3, TACC2, PLXND1, AGAP1, DIP2A, MAN1C1, TAGAP, CBX7, ANKRD50, CDK17, ENPP2, PLCL1, USP43, SLC6A6, GAB1, ARHGEF10L, DOCK5, ADAMTS14, DUSP16, GJC1, EEIG1, MYO1D, NEDD4L, ATRN, TRIM2, AOPEP, CALD1, B3GAT1, FRYL, AZIN1, GRIK2, NTM, TMEM125, MYRF, TBC1D9, LDLRAP1, SPTAN1, ATP1A2, PHACTR3, ABCF1, LGI3, ELOVL1, SFMBT2, SBF1, NHSL1, ATG5, VPS13D, FBXO25, PVR, TJP1, SLC25A22, ARHGAP20, ZSWIM5, TAS1R2, MBNL1, NFASC, SMTN, ZNF536, CLASP1, ACAP1, VPS13C, LLGL1, SUGCT, ATP8A1, TLE4, TRIM25, DAAM2, CARMIL1, AKAP13, ELOVL5, PEDS1, IPO11, STRN, DGKD, ARHGAP21, GJB1, NLRC3, MPZ, PPFIBP2, SNRK, MAN1A2, EVI5L, MPP7, GPATCH8, PIP4K2A, PPP1R16B, MAP4, PSMC6, MARK3, FNBP1, PPFIA1, LY75, SECISBP2L, USP25, PIP5KL1, DOCK10, DIAPH2, SRCAP, DST, UBTF, SLC16A3, IQGAP1, VLDLR, CNKSR3, RAPGEF2, SLC24A3, PRKCA, HIPK2, CAPN1, OSBPL5, ADCY3, BACH2, GRB2, CYLD, RND2, DOCK1, GOLGB1, ENPP3, RGS3, DHRS12, ITSN2, CSDE1, CASK, LSAMP, MBP, KIF1A, TNRC18, IGF2BP2, FLOT2, NAV2, HEPACAM, UBR4, MAP4K4, PSMB7, CRTC2, USP6NL, STK39, BHLHE40, VPS50, SCCPDH, OXSR1, FNDC3A, GRB10, CLIC4, LANCL2, MIDEAS, SWAP70, FAT2, CREB5, SLC4A4, TNS2, VARS2, PICALM, PPP1R14A, DCLK1, SNX9, MON2, RALGAPA1, HSP90AA1, PTK2, TRIM36, OPCML, PAM, PNPLA6, SYBU, ST18, NDST1, CPEB2, AGL, FURIN, AKAP9, CPNE8, MMP14, SPEN, GNAZ, FASN, FAM20C, PACS2, UVRAG, CD9, AFF4, CCNY, PLXNB1, SH3GLB2, MYH10, PARD3, RRP1, ST6GALNAC2, LRP1, EDIL3, SOX10, DPYSL5, KHDRBS1, DISC1, TUBA1A, FCHSD2, ALDH3A2, CRACDL, ATP11C, DUSP7, ADAMTS2, MAPT, LRBA, SEMA6A, PKP4, ZEB1, EIF4G3, PTPRE, ANKRD10, SIK2, RNF220, GRIK3, USP54, WNK3, DCLK2, ITGAM, NDST2, PAF1, CRB1, EPB41L3, UBASH3B, VTI1A, PRPF3, KANK1, PCBP4, ABCA2, PDZK1, GARRE1, DENND1A, ARAP1, UGT8, SLC1A3, MEI1, ARHGEF2, ARHGAP23, TSC22D3, BMP2K, MYO6, STAT5B, UBXN4, PROX1, CLIP1, EHBP1, HIPK1, SORL1, CDH20, LRRC1, DTNA, RPS6KA3, PDE10A

Column: ppat.1009665.s008.xlsx-每个群高表达基因-Oligo2
Caption: as well as the top five expressed genes in each group (Fig 2B and **S2 Table**)  Potential subtype-specific marker genes for each of the 35 clusters.(XLSX)  Click here for additional data file
Genes (291): EPHA8, SRCIN1, SIPA1L3, GAB1, PREX2, PTPRE, NAV1, SMOX, USP43, IGF2BP2, EHMT1, NT5C2, PTPRM, B3GLCT, IQGAP1, INSR, CLCN2, FRMD4A, ZMIZ1, EPHA7, KCND2, TSC22D3, GFRA2, KNDC1, ARVCF, PPOX, ADAP1, SOX5, SYT9, UNC5D, MAML2, GRIK1, NPAS3, FRY, RAB6B, SUGCT, MAGI2, STAT5B, ARRB1, AFDN, NTRK2, MAP4K4, CDH10, IGSF9B, EHBP1L1, RIN2, PLCH1, ARHGAP5, LRRC4, ARAP1, MTSS2, STK32C, CRB1, LSAMP, FSTL4, GRIA1, RYR1, USP9X, GRIN3B, ZCCHC24, DISC1, RHOBTB2, LINGO2, DNMBP, GRIA4, SMARCD3, PRKCA, FREM2, SPON1, CTTNBP2, CBL, PPP1R16B, PPFIA1, TBC1D12, ABHD15, DCLK2, KCNJ10, GOLGB1, HEPACAM, CAST, MYRF, NTNG1, SIPA1L1, NEURL1, ASTN1, GDPD2, SOX10, FNBP1, ZEB1, SDK1, SPECC1, VLDLR, GARRE1, CNKSR3, FRYL, DDX5, TRPS1, CDH12, BCAN, SOX6, GRAP, CA14, CASK, RALGAPA1, TMEM132D, SLC9A1, HIP1, NRCAM, NPNT, STRBP, GRK4, ELFN2, NCAM1, LRP1, DOCK3, CDH6, AKAP9, CDK5RAP2, CCDC50, MEGF10, CDH20, PHACTR3, GRIA3, TRPM5, GALNT3, MTCL2, AGAP1, ACAP3, NUB1, SRGAP3, RAPGEF2, DSCAM, RALGAPA2, CNTN3, HIPK2, FAM171B, ARHGAP12, PCBP4, MAP7D1, GRIK2, ARHGEF10L, KAZN, DOCK1, TSPAN18, KIF13A, NEDD4L, DOCK10, SWAP70, USP24, CNTNAP4, ABCA2, MMP17, TRHDE, ALDH3A2, KIAA1549, KIF21B, ZNF462, NTM, KDM6B, LRFN5, MPP7, BMP2K, CHSY1, SLC1A1, MAST2, SVIL, GPATCH8, RFTN2, MARCKS, CDH11, PIK3R3, ARHGAP6, ATP8A1, UGT8, RASA3, GPC3, SAMD4A, NLRC3, PDZK1, CPNE8, SERPINF1, SEZ6, NCOR2, PLEKHA5, LRRC75B, RGS12, MYO10, NTRK3, GRIN2D, PCNX1, BRINP3, FASN, PLTP, SPPL3, FAM169A, IL1RAPL1, PDE4DIP, GRIK3, TMEM132C, SLC22A23, SH3BP5, B4GALNT4, PLXNB1, RALYL, MAGI1, GRM4, PEDS1, XYLT1, SPTAN1, ADGRL3, CLASP1, SEMA6D, TNS2, EEIG1, GRID1, SEMA5A, LLGL1, ADAMTSL3, PREX1, TAFA2, MTSS1, RASGRP2, HIF1A, CSMD1, ITGB5, MKX, ELOVL1, CHD7, CD9, SDK2, INPP5D, TMEFF2, PHF21A, SLC27A6, NDST4, OPCML, TMEM266, MAPT, ADCY3, ZEB2, PCDH7, ZNF469, ITSN2, FRMPD1, SRGAP1, CIT, ANO8, STRN, SORCS1, CYLD, PPP1R9A, NGFR, TANC1, MAP4, LINGO1, ARHGAP18, SIK2, ABTB2, MAN1A2, EVI5L, TRAF4, CCN2, ERBB4, CALD1, FABP7, DYSF, DACH1, ITPR2, SLC4A4, SPOCK2, PICALM, PBX1, ITGA4, SBF2, BCR, PRKAR2A, ANTXR1, PIP5KL1, CD82, LRRTM1, RNF144B, TAOK3, IL20RB, NOVA1, AKAP13, NCAM2, DLG2, NOS1AP, ADGRA3, EPB41L3, MDK

Column: ppat.1009665.s008.xlsx-每个群高表达基因-Astro1
Caption: as well as the top five expressed genes in each group (Fig 2B and **S2 Table**)  Potential subtype-specific marker genes for each of the 35 clusters.(XLSX)  Click here for additional data file
Genes (206): B3GAT2, TANC1, CBX7, RSBN1L, KAT6B, DOCK3, ADD1, ZNF318, ACAP3, LLGL1, CD81, NFIB, BRIP1, ARHGAP5, EPHA3, USP25, NFIX, INSR, FNDC3B, TNC, SPON1, PREX1, STK32C, PARD3, MARK3, KHDRBS1, MEGF10, NTRK2, ANKRD6, PTPN13, COL5A1, DAB1, HIPK2, NPNT, PDE1C, LRP8, FAM171B, SRCAP, SBF1, ATP8A1, MPDZ, DNMBP, ADGRD2, ZNF609, VPS13D, DPYSL2, PLXNB1, MED13L, MYH10, PREX2, MID1, SIPA1L2, IL20RB, PRDM16, TRPS1, EHMT1, IQGAP1, FASN, IPO11, LMNB1, HIPK1, HIF1A, LRP4, PLOD1, HNRNPL, PCSK5, DDR1, RGS3, FRYL, NHSL1, CRTC2, RPS9, BCLAF3, ABCF1, PC, BIRC6, ITGB5, PLEKHA7, ZBTB20, SPARC, SPEN, CRY1, TAF15, AFDN, NELL1, SRSF11, GOLGB1, MAP4, TLN1, SLC4A4, ABI1, CRYBG1, CTBP2, FNBP1, ARVCF, CTNNA1, PRKCA, HIP1, PPFIA1, TVP23A, CDH10, DENND5A, SOX6, NOVA1, CPNE8, SPTBN1, BPTF, SF3B1, SUGCT, EPHA4, PDE9A, CHD1, SFMBT2, RASAL2, IL1RAPL1, SLC5A7, NCAM1, CSDE1, CERS1, SKI, SAMD4A, ZSWIM5, SSBP3, NOS1AP, TNS1, ABR, DAG1, GRB10, GPATCH8, IGF2BP2, NRCAM, ETV6, LRIG1, RPL17, ZMIZ1, DENND1A, CRB1, BCL2L1, NCAN, SLC6A6, SOX5, GRAMD1B, ITGA7, ADGRL2, ZEB1, DIAPH2, PPP6R3, NLRX1, SLC1A2, PNISR, SLC25A22, RAB6B, MSI1, EFNA3, LRP1, ADD3, ARHGEF10L, CHD7, AFAP1, ARHGEF17, BAZ2B, PARD3B, RGS12, TOX, ZNF407, SCLT1, MEIS1, ACVR2B, TEAD1, CELSR2, FAT4, UTRN, TMTC1, PCF11, DACH1, SLC6A11, MPHOSPH8, KIF1A, NCOR2, PPP2R5E, PBX1, WNK3, FARP1, CCSER2, EPHX2, DCC, CACHD1, CDK17, RHOBTB2, ARAP1, DOCK1, FBXL17, SZT2, FLOT2, MAGI1, GLI3, DTX4, NLK, MPRIP, TRIM36, NPAS3, EFL1, TNRC18, RRP1, ADAMTS6, SRGAP3

Column: ppat.1009665.s008.xlsx-每个群高表达基因-Astro2
Caption: as well as the top five expressed genes in each group (Fig 2B and **S2 Table**)  Potential subtype-specific marker genes for each of the 35 clusters.(XLSX)  Click here for additional data file
Genes (321): ANKRD6, SLC1A2, BRINP3, TMTC2, MTSS2, ACSS1, FABP7, PTPN13, LIMCH1, MAPK10, PKNOX2, ADGRB2, MSI1, ITSN1, ST6GALNAC3, FCGBP, TLN1, UNC5D, FAM181B, NAV2, PLPP3, ACAP3, UTRN, ACVR2B, DAG1, GAB1, DENND5A, AGL, FRYL, NCAM1, CELSR2, FASN, DACH1, FLOT2, SVIL, NPAS3, FRY, DIAPH2, SLC4A4, STAT5B, ZCCHC24, HIF1A, DTX4, EHMT1, EPHA3, SPECC1, MMP17, TNS3, THSD7B, ERBB4, FNDC3B, RRP1, ABCA1, PKIG, CDH4, MPRIP, PLXND1, INPP4B, ABCC1, MED13L, PNISR, ITGA7, KIAA1217, ARAP1, MYH10, DDR1, RBM39, ATP1B4, FREM2, PTPRO, CDK17, AFAP1, BCL9, DNMBP, TNRC18, GLUL, SCAPER, SOX6, NRCAM, RRAGD, RBM10, SAMD4A, SUGCT, ASAP2, SPARC, XYLT1, ACAP2, PDE9A, PARD3B, RGS12, AGRN, BAZ2B, PPP1R12B, MAP7D1, SLC24A3, SHC1, ITGB5, SGCZ, DENND2A, CRTC2, EDIL3, TMTC1, DTNA, SLC6A1, AFDN, CTBP2, LDB2, TRIM62, DAB1, RASAL2, NLRC3, HIPK2, DENND1B, EFNA3, PACS2, PLEKHA7, PLXNB1, BEGAIN, DOCK3, ARHGAP44, SF3B1, EPHA4, RAPGEF2, GNAO1, PREX1, EPB41L2, GDPD5, EIF4G1, SYNE1, PREX2, SIK2, FRMD4A, MAP4K5, PHKB, CKB, SLCO1C1, PCBP4, IL1RAPL1, CNTN3, NPNT, BMAL1, NECTIN1, TNC, CHL1, NCKAP5, NOS1AP, BCLAF3, ATP8A1, SPAG9, WNK3, PRKAR2A, PLOD1, ADD1, EPHX2, HIPK1, TSC22D1, NCAN, GRAMD1B, SLC6A6, DOCK1, FLNA, RHOBTB2, PPFIA1, SOX5, IPO11, SKI, ANO8, IGF2BP2, USP54, CSMD1, TRPS1, RBM25, KAT6B, SGIP1, TANC1, AFF4, TEAD1, OXCT1, FRMD5, DAAM2, NFIX, CD81, CADM2, CACHD1, TSC22D2, KIF1A, PDE3A, ZEB1, AHR, SH3PXD2B, IGDCC3, PLCE1, IQGAP1, GLI3, RAB6B, CASK, UBXN4, SYTL1, LRIG1, CERS1, CBLB, ARHGAP5, RIN2, SORCS2, UNC13C, MTCL2, FAM13B, MAP4, LRRC75B, LLGL1, FARP1, TMEM63B, PC, CRB1, PACS1, ZNF609, HS3ST3A1, NELL1, GRB10, HEPACAM, ADAMTS6, INSR, MAN1A2, ZNF318, SRGAP3, AOPEP, MAGI1, LRP8, MAGI3, PLCL2, MTA1, RFTN2, NLRX1, NBEA, DOK6, SMARCD3, SRGAP1, SEMA6A, PRKCZ, WLS, DSCAM, ARHGAP39, CPNE8, GALK1, USP43, PPP3CC, LAMA5, ELMO2, LRP4, KHDRBS1, SWAP70, SSBP3, GAREM2, BCL2L1, TOX3, FAM107A, COL5A1, BMPR2, TJP1, MEIS1, ADGRD2, EEF2K, SLC22A23, CYRIB, ADCY3, CDH11, MEGF10, EEIG1, ITGAV, TOX, EPHB4, SORCS1, PBX1, FNBP1, SLC6A11, ARHGEF17, MAML2, PFKP, ARHGEF10L, NRIP2, ENTPD1, CSDE1, TRIM36, DOK1, HS3ST3B1, IGFBP3, CRY1, INPP5A, AMPH, OPCML, STK32C, HMCN2, DDAH1, SBF1, LRP1, RAPGEF6, DDHD1, NOVA1, PCSK5, MPP7, B3GAT2, CBX7, CCDC9B, NFIB, GPC5, MDGA1, CLCN2, APBB2, SRSF11, KCNAB1, SEMA6D, CYFIP2, NDRG3, FAM171B, ECI2, BMP2K, SETBP1, KCNJ10, CTNNA1, ARHGEF12, HIP1

Column: ppat.1009665.s008.xlsx-每个群高表达基因-Astro3
Caption: as well as the top five expressed genes in each group (Fig 2B and **S2 Table**)  Potential subtype-specific marker genes for each of the 35 clusters.(XLSX)  Click here for additional data file
Genes (277): INSR, USP6NL, PREX2, NAV2, AFAP1L2, SRSF11, PREX1, PKIG, RGS3, EML6, SF3B1, ARHGEF40, PDLIM4, MAP2K7, AUTS2, TTC27, DDAH1, GDPD5, DHX37, MAPT, RERG, KNDC1, NCAN, DAG1, IGF1R, DOCK1, PTPN13, PBX3, OXSR1, SLC25A22, CORO7, SDK2, ADD3, FRYL, MAP3K3, RGS12, PCBP3, TNFRSF10A, ATP2B1, RBMS3, CAPZA2, MAP7D1, MSI1, ADGRB2, PKN1, UNC5C, NT5C2, DHRS11, ANO8, PLXNB1, FASN, FRMD4A, GAREM2, PARD3, EML1, GRID1, BAIAP3, PPP2R5A, ADD1, VIM, ARHGEF10L, PDE3A, SUGCT, ADCY2, SORCS2, BCR, CADPS2, PNISR, CHRM2, RHOBTB2, HIF1A, KIF13A, ATP8A1, NFIB, CD81, BCLAF3, PSD, HNRNPLL, UTRN, SPTAN1, ZEB2, CNTNAP4, KIF1A, EHMT1, CRACDL, GRIA4, ADAMTS6, SIPA1L2, GRAMD1B, LRRC4, GRIA2, CELSR2, MYO18A, MAGI1, TEAD1, ATP2A2, ARVCF, RRAGD, FRAS1, VPS13D, ARHGEF17, DENND5A, PCBP4, WASF3, GYG1, IL20RB, EXOC3L2, MEIS1, FLNA, GLI3, USP54, ADGRL2, PPP1R9A, TMOD3, SPOP, GRB10, RAPGEF6, INPP4B, MPDZ, NFIX, ETV6, CRB1, CDH20, TRPS1, SLC1A2, ABI1, HK1, TMTC2, MON2, CLCN2, ARFGEF1, PRKCA, AFDN, ARHGEF1, NPNT, USP43, GALK1, SPAG9, MYO6, PCDH7, ZFYVE9, ANK3, SRGAP3, BCL2, MICALL2, SORCS1, NEDD4L, DNMBP, TNFRSF19, SPARC, ITGA7, DOCK5, SAMD4A, TSNARE1, SFMBT2, OPCML, AHR, FLOT2, CSDE1, LLGL1, PLOD1, NPAS3, COL5A1, ADAM17, GCA, SBF1, IGF2BP2, FAM181B, TANC1, TRAF4, SH3RF3, SOCS7, RAB6B, FAT1, KAZN, ALDH3A2, GABRB1, CAP2, ACAP3, SLC4A4, DIAPH2, ARAP1, FNDC3B, SYDE2, SPON1, GRM7, KIFBP, CACHD1, FNBP1, PLEKHG1, FAM107A, NRCAM, DOCK9, TRPM5, TNS1, DAB1, MYH10, GPR37L1, ITGB5, B3GLCT, NLRC3, DOCK10, PDE10A, CARMIL1, DOCK3, WLS, NOVA1, SOS2, TLN1, GPATCH8, TOX, MARK3, CBLB, PLXND1, FURIN, EPHX2, SH3PXD2B, ABCF1, FBXW7, FAM131B, B3GAT2, CTNNA1, SKI, MED13L, FGD3, EXT1, IQGAP1, CORO2B, WNT7B, KCNJ10, FAM169A, SPTBN1, CERS1, MPRIP, ITGAV, CTTNBP2, PLEKHA5, AFAP1, FARP1, ELMO2, HIP1, ARRB1, ANKRD6, LYST, SOX5, HIPK1, CCDC9B, PTPN4, LRIG1, POT1, FAM13B, ZCCHC24, NEDD4, RRP1, CDH10, FAM171B, TBC1D1, NCAM1, PACS1, TRIM36, DIPK1C, GPC5, DAPK1, BGN, HEPACAM, TVP23A, TIAM2, MID1, PPFIA1, GRM8, LIMCH1, MTSS2, PLTP, LY75, TNC, SOX6, AKAP13

Column: ppat.1009665.s008.xlsx-每个群高表达基因-Im
Caption: as well as the top five expressed genes in each group (Fig 2B and **S2 Table**)  Potential subtype-specific marker genes for each of the 35 clusters.(XLSX)  Click here for additional data file
Genes (195): PACS1, REEP5, ARAP1, ARHGAP42, RPS6KA3, IL16, GRK3, PRKAR2A, GPATCH8, VPS50, IL1R1, ATAD2B, TRAPPC9, TLN1, HIF1A, HIPK1, TRPS1, TRPM7, AHR, NLRC3, KAT6B, TIMP2, ARHGEF10L, SH3KBP1, MEF2C, RIN2, AKAP13, ITPR2, GBF1, INPP4B, CYTH1, MYO1F, ITSN1, PLXNC1, ACAP2, BIRC6, OGDH, ZEB2, NCOR2, SLC37A1, GOLGB1, UBASH3B, DOCK1, CD81, TXNIP, EPB41L3, PLOD1, CCDC88C, RPL17, PTPRE, LPP, PREX1, PTPN6, ARHGAP12, PID1, RAC2, LCP2, SLC5A7, MARCKS, ITM2B, VPS13C, XYLT1, SWAP70, COTL1, USP32, SRGAP3, SPI1, TBC1D22B, MGAT5, PTPN4, HK1, SLC38A12, ARHGEF1, SKI, PIK3CD, MBD2, RPL26, PIK3C2A, ACAN, SPOCK3, SLC46A2, ARHGEF2, UVRAG, FNBP1, BAZ2B, EHBP1L1, KDM5C, RPL7, CLCN5, TMSB10, MPRIP, GRB2, TAS1R2, BMP2K, CCNL1, RRP1, SLC6A6, INPP4A, ELMO1, ITGB5, PSMB7, SPECC1, IL20RB, LRBA, PKN1, PLXND1, GALNT2, IGF2BP2, LDAH, ITGB2, UTRN, PDE4B, ASAP2, DENND1A, VPS13D, RPS9, DMXL1, WWP2, MYO1G, SYK, ARL15, FLOT2, CSDE1, PDE1C, MAPKAPK3, CHSY1, MARK3, BTG1, SBNO2, IQGAP1, LRP1, ZSWIM5, PPARG, MMP14, RASAL2, AP2A2, FBXO28, RAPGEF1, MBNL1, ARHGEF6, ENTPD1, NAV1, RNF13, AP3B1, RPL13A, CORO7, CNKSR3, PLTP, OSBPL5, ABCA1, ITGAM, ZNF407, ETV6, GAS7, INPP5D, RAPGEF6, CHD9, VAV1, CTSS, NLRX1, MADD, USP9X, GRK6, SLC49A4, LASP1, CAPZA2, CLTC, PEDS1, ATG7, GNAO1, DENND1B, NUB1, DOCK2, INSR, AFF4, PICALM, FGL2, SAMSN1, DIAPH2, SLC25A22, BCL2L1, ATP2B1, CTSZ, MAP4, MRC1, ABR, DOCK11, NFKBIE, SNX29, FRYL, RFTN1, SH2B3, EEF2K, CBL, STAB1

Column: ppat.1009665.s008.xlsx-每个群高表达基因-Endo
Caption: as well as the top five expressed genes in each group (Fig 2B and **S2 Table**)  Potential subtype-specific marker genes for each of the 35 clusters.(XLSX)  Click here for additional data file
Genes (315): SCAF11, DDR1, FUBP3, HSD11B2, COMMD10, GRB10, AFF4, HEXB, TEAD1, PDE5A, ANKHD1, PKP3, BTG1, ESYT2, NHSL1, MMP14, OPLAH, DENND1A, MPRIP, TAS1R2, BGN, CPXM1, HIPK1, CA8, ECI2, USP9X, RALGDS, AP3B1, NEDD4L, MYORG, CTNNA1, OSBPL5, FAT4, MYO1D, JAG2, MAP4, RPL13A, DDX21, NLRX1, BICC1, AP1M2, ACTN1, HLF, HIF1A, TLN1, MAN1C1, USP47, SLC6A6, KIAA1217, DENND2A, BMP2K, IL20RB, COL4A2, EHBP1, IPO8, DAB2IP, AZIN1, PPFIA1, DSP, RHOBTB2, FLOT2, TNS1, ITM2B, ANPEP, HMCN1, SAMD4A, MMEL1, EGLN2, BCL2, REEP5, EEIG1, SCLT1, AFDN, RRP1, FBN1, PTPRG, ACAP2, MAPKAP1, TANC1, SLC39A11, RRAGD, ARHGAP5, HDAC7, ANGPTL4, PARD3B, CBX7, TFPI, P3H2, ZCCHC24, FOXP1, FNDC3B, NEDD4, CTSZ, ABR, AFAP1L2, IQGAP1, CLCN2, PARD3, DGKD, FURIN, PLCE1, UBR4, SPECC1, PLEKHG4B, CHD1, ENPP2, CALD1, IRF8, LAMC3, CD209, DSE, PDZK1, IGF1R, GNA12, ST8SIA6, SPARC, TRPM5, SUCLG2, FBXO28, FAH, TNS2, LPP, CSDE1, BNC2, UVRAG, STARD9, FAM13B, SPOP, SBNO2, CDK5RAP2, ABCC4, BAZ2B, INSR, P4HA2, MICALL2, MBD2, FKBP5, RPL17, MAPK6, KALRN, LIPE, TBC1D1, NDST2, NLRC3, ARHGAP42, RBM25, RPL7, VPS13D, SLC2A9, KEAP1, LIMA1, EYA4, UTRN, TNRC18, FARP1, DNMBP, EEF2, INPP5A, DENND5A, LRIG3, PLTP, FLVCR1, GDPD5, PLPP3, SPEN, RPL23, BCL2L1, USP43, PRKG1, ARHGAP6, LRP1, AHNAK, RBFOX2, LRBA, IPO11, RPL23A, AFAP1, FASN, DENND4A, AADAC, GRK4, LLGL1, EBF1, DOCK9, PLXNA1, GAB1, TEAD4, KCNQ5, PI16, NT5C2, ADCY2, EYA2, NCAM1, PTTG1IP, TSC22D2, ADAMTS2, PWP2, ALPL, OGDH, SDK1, TOX, RASAL2, DIAPH2, SAFB2, MTA1, IGF2BP2, PLA2G3, CHD4, ITPR2, CNTRL, FRZB, PPP6R3, SVIL, ADGRA3, RARB, GPC6, FAM13A, GPD2, PORCN, ETV6, PACS2, SLC25A22, DOCK7, SH3PXD2B, EIF4G3, TRPM7, EHBP1L1, PSMB7, USP32, SEC24B, SLC39A6, FIG4, MTSS1, LRRK2, PCF11, RPS9, PC, DOCK1, MATR3, ZFHX4, PCSK5, SBF1, PDE8B, MAP2K7, PDE4D, SLC4A10, FLNA, PLD1, UBC, NHS, ITGAM, FADS6, BTN2A1, PPP2R5A, SCFD2, PRKCA, OSBP2, SPON1, CPNE8, RALGPS2, SLC5A7, CARMIL1, TBC1D22B, PLOD1, TMEM65, ERC1, FAXDC2, CCNL1, GPC5, PRKAG2, VPS50, ARID1B, RPS6KA3, SRCAP, MAN1A2, ZFHX3, ECE1, ARAP1, MARK3, NEK7, MLLT10, ATP2C1, OSBPL1A, ALX4, ABCC5, RBPMS, ABI3BP, CAST, HMCN2, GOLGB1, SUGCT, EHMT1, ARHGEF17, F5, VPS13C, ARID1A, CASTOR2, NOS1AP, CD81, AHR, MT-ND1, CRACDL, USP2, RPS14, PIK3C2A, KCNH2, ALDH1A2, PEAK1, SLTM, PPOX, FNDC3A, EIF4G1, PSMC6, NUB1, ZNF407
